Source: Rummagene, which extracts columns of genes from supplementary tables. Genes are given as human symbols even where the study used another organism, and not in the table's order.

Genes (129): ADGRF1, ADGRV1, AKR1C2, AKR1C4, ANXA1, APOC1, ASCL1, ATP1B1, ATP6V1B1, BAMBI, BARX1, BASP1, BMP6, BNIP3, BPIFA1, C9orf152, CABYR, CALCA, CAV1, CBX2, CD52, CD69, CD74, CDH17, CDH3, CLDN10, CLDN18, COLEC12, CPE, CPS1, CPVL, CRLF1, CST6, CX3CL1, CYP24A1, DACT2, DDIT4L, DNAJC12, ELAPOR1, ENO3, FCGBP, FGA, FGB, FGG, FGL1, GEM, GKN2, GPRC5C, GPT2, GPX2, GSTA1, HGD, HLA-B, HLA-DOA, HLA-DPA1, HLA-DQA1, HLA-DQB1, HLA-DRA, HLA-DRB3, HLA-DRB4, HMGB3, HOXC6, ID1, IFI44L, IRF8, KIT, KLK12, KLK13, KRT7, KYNU, LAIR2, LAMP3, LGSN, LPL, LRRC26, MAOA, MMP28, MMP7, MS4A6A, MSLN, MSMB, MUC4, MUC5AC, MYCN, NECTIN3, NKX2-1, NR4A2, NTS, ODC1, ORM1, PAEP, PARM1, PCP4, PCSK1, PDGFRL, PGC, PHACTR3, PIGR, PKP1, PLA2G10, PLA2G4A, PTGDS, RASD1, RDH10, ROS1, S100P, SACK1A, SEZ6L2, SFTPB, SFTPC, SLC16A14, SLC26A9, SLC7A2, SPDEF, SYBU, SYT7, TACC2, TCIM, TESC, TMEM59L, TNC, TPSAB1, TREM1, UCHL1, VAMP5, VCAM1, WIF1, XRN2, ZNF750
Column: 1755-8794-5-22-S1.xls-AC1_AC2-Unnamed_1
Caption: To validate the association between the AC**1**  Additional file 1Table S1. AC1/AC2 and supervised gene expression centroids. An Excel file, Table S1, containing gene expression centroids for the AC1/AC2 and seven gene signatures derived from supervised analysis  Click here for file

Genes (468): ABCA8, ABCB9, ABCC3, ABCF2, ACADL, ACHE, ACSM3, ADAM8, ADGRF5, ADH1B, AKAP4, AKR1B10, AKR1C1, AKR1C2, AKR1C3, ANGPT2, ANK3, ANKRD36B, APOD, APOH, AQP5, AQP9, ARHGEF28, ARMC9, ARSD, ARSJ, ASAH1, ASPM, ATG13, ATP2A3, AURKA, AURKB, AUTS2, AZGP1, B3GALT2, BAIAP2, BAIAP3, BASP1, BBS9, BIRC5, BMP7, BPIFA1, BRF1, BRINP3, BUB1, C1orf116, C4BPA, CA10, CA2, CA9, CACNB4, CALCA, CALY, CAMK1D, CAMTA1, CAPN3, CARD14, CBLC, CBR1, CCL17, CCL20, CCL21, CCNB1, CCNB2, CD1C, CD1E, CD7, CDC20, CDC6, CDCA3, CDCA8, CDH1, CDIP1, CDK1, CDKL2, CDYL, CEACAM8, CENPA, CENPE, CENPN, CEP55, CEP76, CFH, CGA, CGREF1, CHAC1, CITED1, CNIH3, COL13A1, COL21A1, COL3A1, COL4A3, COL4A5, COLEC12, CPE, CPS1, CREB5, CRY2, CRYM, CST5, CTSH, CUEDC1, CX3CL1, CX3CR1, CXCL13, CXCL14, CXCL3, CXCL8, CXCL9, CYLD, CYP1B1, CYP24A1, CYP26A1, CYP3A5, CYP3A7, CYP46A1, CYP4B1, DCLK1, DDO, DDX3Y, DENND2A, DIO1, DIRAS3, DLEC1, DLGAP5, DMBT1, DNAH9, DNAJC10, DNAJC28, DNALI1, DOP1A, DPP4, DSCC1, DSP, DST, DUSP4, DUSP6, ECT2, EDNRA, EGFR, EIF1AY, ERG28, ESPL1, ESRRG, ETNPPL, ETV1, F2RL1, FABP3, FABP6, FADS1, FADS2, FAM20B, FANCI, FASN, FBXL8, FCER1A, FCGBP, FFAR2, FGA, FGB, FGF1, FGF13, FGF9, FGG, FHL1, FKBP11, FMO5, FNDC4, FOLR1, FOXA2, FOXM1, FXR2, FZD10, GABRE, GAD2, GCLC, GCLM, GCNT3, GEM, GGA2, GGH, GINS2, GJB1, GNLY, GPC3, GPC4, GPM6A, GPM6B, GPX2, GREM1, GRK4, GRM5, GSR, GZMB, GZMH, H2BC9, HABP2, HAL, HHLA2, HJURP, HLA-DPB1, HLA-DQB1, HLA-DQB2, HLF, HMGB3, HMGN5, HNF1B, HOXC10, HOXD1, HPGD, HS3ST1, HSD11B2, HSD17B6, HSF4, ICAM4, ID1, IDUA, IFI44, IFI44L, IGL, IL1R2, IL6, IMPA2, IRS2, IRX5, ISG20, ITGB3, KCND2, KCNJ1, KCNJ8, KCNN4, KCNV1, KDM5D, KIAA0319L, KIAA0408, KIF11, KIF26B, KIFC1, KIZ, KRT15, KRT23, KYNU, LAMP5, LCAT, LDLRAD4, LDOC1, LIF, LILRB3, LMF1, LRFN4, LRP2BP, LRRC31, LRRC36, LYVE1, MAD2L1, MAGIX, MALL, MAOB, MAP1LC3C, MAP3K13, MAPK8IP3, MCM10, MCM4, MCM5, MELK, MET, MGP, MILR1, MLLT10, MLLT11, MLPH, MMP1, MMP12, MMP28, MNX1, MON2, MPHOSPH9, MPZL2, MRPL35, MS4A2, MSMB, MST1, MTM1, MUC4, MYBL2, MYBPH, MYC, MYCN, MYH11, MYO6, MYO7A, NCAPG, NCLN, NDC80, NDRG2, NEK2, NELL1, NFAT5, NFIX, NIPAL3, NMU, NNMT, NOL3, NR0B1, NRG2, NRXN2, NT5E, NUDT4, NUDT6, NUSAP1, ODC1, OLFM1, ORC4, P2RX5, P3H2, PBK, PCDHGA3, PCSK1, PCSK1N, PDE10A, PDE4B, PDK1, PFN2, PIGR, PITX2, PKP1, PLA2G1B, PLAAT3, PLAT, PLEKHS1, PLSCR3, PLXNA2, PNMA8A, PNPLA4, POU2F3, POU4F1, PPARG, PPFIBP2, PPIA, PRMT7, PRODH, PRPF31, PRTN3, PTP4A3, PTPN13, PYCR3, RABEP2, RAC3, RAD51AP1, RAP1GAP, RAPGEF3, RARRES1, RASGRF1, REPS2, RETN, RGS11, RNASE1, RNASE4, RNF128, RNFT2, ROS1, RPS4Y1, RRAD, RRM2, RYR1, S100A1, S100A8, S100P, SCD, SCGB1A1, SCGB1D1, SCGB2A1, SEC23A, SELENBP1, SERPIND1, SEZ6L2, SFTPC, SGSH, SH3BGR, SHC3, SIX1, SLC22A17, SLC2A10, SLC2A5, SLC2A6, SLC34A2, SLC4A4, SLC4A8, SLC6A20, SLC7A11, SLC9A1, SMARCA4, SMPX, SNAI1, SNAP25, SNCB, SNCG, SNED1, SOD2, SORBS1, SOX13, SOX9, SPAG6, SPATA1, SPATA6L, SPINK2, SPINK5, SPTLC3, SRD5A3, SRRM2, STK17A, STK32B, SULT1C2, SUN1, SV2A, SYNGR3, SYNPO2L, TBX6, TCEAL2, TEKT2, TFAP2A, TFPI, TMC5, TMEM144, TMPRSS2, TNC, TNFRSF12A, TNFSF10, TNFSF11, TNIK, TNIP3, TNNI2, TOP2A, TOX3, TP63, TPSAB1, TPX2, TRIM2, TSPAN1, TTK, TTR, TXNIP, TXNRD1, TYRP1, UBE2S, UCHL1, UCK2, UGT2B15, UGT2B4, ULBP2, USP53, USP9Y, UTY, VAV3, WFDC2, WLS, WNT5A, WWC1, ZBBX, ZDHHC11, ZFP2, ZNF117, ZNF215, ZNF287, ZNF334, ZNF682, ZNF750, ZSCAN31
Column: 1755-8794-5-22-S1.xls-DCC-geneSymbol

Genes (64): ABCA4, ADAMDEC1, AGBL3, ARFGEF2, ASPM, BIRC5, CA10, CD1C, CDC20, CDC6, CDCA3, CENPE, CEP55, CTNND2, CX3CR1, CYP26A1, DDX3Y, EIF1AY, FGB, FOXM1, GCLC, GGH, GZMB, HJURP, HPGD, KDM5D, KIF11, KIF23, LMOD1, LRRC31, LYVE1, MAD2L1, MALL, MPZL2, MYBL2, NCAPG, NCAPH, NDC80, NEK2, NUSAP1, OGN, PBK, PDK1, PLK4, POPDC3, PRC1, PRODH, RARRES1, RPL39L, RPS4Y1, SHOX2, SOD2, SPINK5, SULT1C2, TMPRSS4, TOP2A, TPX2, TRIM31, TTK, TTLL4, USP9Y, UTY, WWTR1, ZNF557
Column: 1755-8794-5-22-S1.xls-GSE10072-geneSymbol

Genes (95): ADAM12, ALDH3B2, APOH, AQP4, ARHGAP44, AURKA, AURKB, BIRC5, C1orf116, C6, CA12, CABYR, CCNA2, CCNB2, CD207, CDC20, CDC42EP2, CDC6, CDCA8, CENPA, CENPF, CENPN, CEP55, CHEK1, CHRDL1, COL11A1, DIO2, DIRAS3, DPP4, ECT2, EPYC, ERCC6L, ESPL1, EXO1, FADS1, FOLR1, GABRA6, GCLC, GPX2, GREM1, H3C7, HOXA9, INPP4B, KIAA0408, KIF14, KIF18B, KIF4A, KYNU, MCM10, MELK, MMP11, MMP28, MYBL2, NCAPG, NCS1, NEIL3, NEK2, NLGN4X, NR0B1, OIP5, PBK, PCLAF, PFN2, PIGR, PLCB1, PRG4, PRPS1L1, PTHLH, PYCR3, QPRT, RAD51AP1, RAD54L, RASGRF1, RGS20, ROS1, S100P, SCG5, SELENBP1, SFTPD, SHOX2, SLC22A3, SLC34A2, SPC25, SULF1, SV2A, SYT1, TDO2, TLL2, TNFSF11, TOP2A, TPX2, TTK, UBE2C, UCK2, ZWINT
Column: 1755-8794-5-22-S1.xls-GSE12667-geneSymbol

Genes (93): ABCA3, ABCC3, ADGB, ANLN, AQP5, ARMC3, C4BPA, CAMK4, CAPN3, CAPZA3, CCL15, CCND2, CD160, CDKL2, CEACAM6, CISH, CLU, CRTC1, CTLA4, CTSH, CTSV, CXCL14, CYP4B1, CYSLTR1, DPP4, ECRG4, EGR1, FABP4, FBXL16, FCGBP, FGF18, FOLR1, FOS, FOXA2, GBP4, GBP5, GGTLC1, GOLIM4, GSTA1, HLA-DQB1, HLA-DRB1, HSD17B6, INHBB, KCNJ15, KCNK10, KIF14, KLK4, LHX4, MMP28, NAPSA, NDC80, NKX2-2, NPFF, OR51E2, PHACTR1, PIP5K1C, PLCL1, PPIL6, PRAME, PRG4, PTPN13, RAB33B, RPS4Y1, RPS4Y2, RRAD, RUNX1T1, S100G, S100P, SCGB1A1, SCGB3A1, SCGB3A2, SERPINA3, SFTPB, SLC2A1, SLC5A8, SPMIP6, STK33, TESMIN, TFF3, TFPI, TK1, TM4SF4, TPPP3, TRIB3, TSHR, TSSK3, TYMS, UBD, WFDC2, ZDHHC11, ZFP42, ZIC2, ZNF385B
Column: 1755-8794-5-22-S1.xls-GSE11969-geneSymbol

Genes (32): AZGP1, CA9, CCNA2, CDK1, CEACAM5, CEACAM6, CPS1, CYP1B1, DAZL, FOXM1, FXYD3, GDF15, GINS1, IFI27, IFIT1, KDM5D, LY6E, MCAM, MLLT11, MX1, MYC, P2RY6, PCP4, POSTN, PRRT1, PURA, RPS4Y1, SULT1C2, TFPI2, TLR1, TSPAN8, UCHL1
Column: 1755-8794-5-22-S1.xls-Beer-geneSymbol

Genes (101): AGR3, ALDH1A1, ALDH1A3, ATOH8, BACE2, BEX2, BEX4, CABYR, CBX2, CD74, CEBPA, CLDN1, CLDN10, CLDN18, CLDN2, COL17A1, CRYZ, CST1, CTSH, CTXN1, CYP3A5, CYP4B1, CYP4X1, DDIT4L, DLL3, DSP, EGFR, ERP27, FCGBP, FGFR3, FGG, FGL1, FOXA2, FOXC1, GSDMB, HFE, HLA-DMA, HLA-DQA1, HLA-DRB3, HLA-DRB4, HMGB3, HSD17B2, IFI44, INMT, ITPKA, KCNK12, KIF1A, KISS1R, KIT, KLK12, LGALS3, LGALS4, LRRC31, MAP1B, MMP7, MSLN, MT1E, MUC4, MYH11, NFIX, ODC1, P3H2, PCP4, PFN2, PIGR, PLA2G1B, PNMA2, PTGR1, RASD1, REG4, RNASE1, RPRM, RRAD, SACK1A, SCG5, SCGB1A1, SCGB3A1, SCTR, SLC16A14, SLC39A8, SLC7A2, SOX9, SUSD2, SYT7, TFPI2, TM4SF4, TMPRSS2, TMPRSS3, TNFRSF12A, TNFSF10, TPPP3, TSPAN13, TUBB2B, TUBB3, TXNRD1, UCHL1, VAV3, VSIG2, XAF1, ZDHHC11, ZFP36L1
Column: 1755-8794-5-22-S1.xls-GSE32863-geneSymbol

Genes (43): AKR1C3, ALB, BARX1, C7, CABYR, CBX2, CCL19, CD96, CKMT1A, CLDN1, CPA3, CYBRD1, DCBLD2, DNAJC12, ENO3, ESM1, FBLN1, FCER1A, FDCSP, FOXQ1, GDF15, HAS3, HLA-DQB1, HLA-DQB2, LGSN, LTB, LUM, MFAP4, MGP, MSLN, MYH11, NKD2, NQO1, ODC1, PTGDS, SUSD2, SYT7, TACC2, TPR, TPSAB1, TXNRD1, UBE2C, UCHL1
Column: 1755-8794-5-22-S1.xls-IlluminaCohort-geneSymbol

Paper: PMC3447685
